Paper: PMC10844110
Gene lists read by software from the paper's tables and supplementary files (Rummagene). Names were converted to human gene symbols, whatever the organism studied; row order is not kept.

Column: main.nxml-Table_2-Gene_symbol
Genes (20): HMOX1, GSK3B, CREB1, HTR2A, DRD2, MMP2, CASP3, MMP1, IL1B, CASP9, ICAM1, CASP1, CDK1, CTSB, CASP8, IL6, ACHE, DRD1, ADRB2, ESR1

Column: main.nxml-Table_2-Gene_symbol_1
Genes (18): NOS3, SLC6A4, PON1, CHRM1, LDLR, MMP3, KCNH2, CHRM3, CHRM2, ESR2, PPARG, CHRNA7, MAPT, MMP9, MMP12, ABCB1, PPARD, LRP8

Column: main.nxml-Table_4-Target
Genes (6): IL1B, MMP2, ESR1, CASP3, NOS3, MMP9

Column: main.nxml-Table_4-Target_1
Genes (6): MMP2, MMP9, IL6, CREB1, ESR1, IL1B
